Paper: PMC12591662
Gene lists read by software from the paper's tables and supplementary files (Rummagene). Names were converted to human gene symbols, whatever the organism studied; row order is not kept.

Column: CTI2-14-e70061-s001.docx-0-Antibody
Genes (8): CD19, CD4, CD8A, ENTPD1, IL7R, KLRB1, NCAM1, PTPRC
